Paper: PMC10977571
Gene lists read by software from the paper's tables and supplementary files (Rummagene). Names were converted to human gene symbols, whatever the organism studied; row order is not kept.

Column: medi-103-e37482-s002.xlsx-Sheet1-Table_S2_Stroke-related_genes_obtained_from_five_databases
Genes (73): ABCC8, ACE, ACTA2, ADA2, AGT, ANGPT1, APOA1, APOB, APOE, APP, ATP2C1, CBS, CFAP20, COL3A1, COL4A1, COL4A2, CRYAA, CYP2C19, DLG4, EPHX2, F2, F5, FABP2, FGB, FGG, GABRA5, GABRD, GAS6, GH1, GHR, GLA, GP1BA, GRIN1, GRIN2B, HSF1, HTRA1, IL4, ITGA2, KCNQ1, MMP9, MT-ND4, MT-ND5, MTHFR, MYBPC3, NOS1, NOS3, NOTCH1, NOTCH3, NPPB, PARK7, PDE4D, PDGFC, PDGFRA, PLA2G7, POLR3F, PRKCH, PROZ, RNF213, RYR1, SCG2, SELP, SLC1A2, SLC6A11, TET2, THBD, THSD1, TIPE2, TNF, TNFRSF1A, TTLL1, UCP2, VCAM1, ZFHX3

Column: medi-103-e37482-s002.xlsx-Sheet1-Unnamed_1
Genes (27): A2M, ABCB1, AGT, ALDH1L1, CES1, CYP1A2, CYP2C19, CYP2C8, CYP2C9, CYP3A4, CYP3A5, CYP4F2, EPO, F12, F2R, F5, ITGA2, MED12L, MMP3, NOS3, NPPA, NR1H3, P2RY12, PEAR1, PON1, PTGS2, VKORC1

Column: medi-103-e37482-s002.xlsx-Sheet1-Unnamed_2
Genes (23): ABCC8, ADRB3, BDKRB2, C1S, CPB2, DLG4, F2, GABRG3, GRIN2B, HCAR2, HDAC1, ITGA4, ITGB2, MAG, MMP9, MPL, PARP1, PLG, PROC, PTAFR, S100B, TACR3, THPO

Column: medi-103-e37482-s002.xlsx-Sheet1-Unnamed_3
Genes (761): AAR2, AARS1, ABCC2, ABCC6, ABCC8, ABCC9, ABCD1, ABCD4, ABCG5, ABCG8, ACAD9, ACAT1, ACAT2, ACE, ACSL4, ACTA2, ACTC1, ACVRL1, ADA2, ADAMTS13, ADCY3, ADD1, ADH1C, ADRB3, AFG2B, AFG3L2, AGRP, AGT, AGTR1, AGXT, AHDC1, AKT2, ALG1, ALG13, ALG6, ALOX12B, ALOX5, ALOX5AP, ALS2, AMACR, AMPD1, ANG, ANO3, ANXA11, APOB, APP, AQP7, ARF3, ARFGEF2, ARHGEF10, ARMS2, ASPH, ASS1, ATG9B, ATM, ATP1A2, ATP1A3, ATP1B1, ATP5F1A, ATRIP, ATRX, ATXN2, ATXN3, ATXN8, AXDND1, B3GALT6, B4GALT7, BANK1, BAZ1B, BBIP1, BCL7B, BCS1L, BDNF, BGN, BLK, BLTP1, BRAF, BRCA2, BRCC3, BSCL2, BUD23, C11orf65, C19orf12, C1R, C4A, C4B, C9orf72, CACNA1A, CACNA1H, CALR, CAMK2B, CAPN3, CARTPT, CASK, CBS, CCDC88C, CCM2, CCND1, CCNF, CCNH, CCR1, CCR5, CD36, CDCA3, CDH2, CDH23, CDKAL1, CDKN1C, CELA2A, CENPO, CEP104, CEP128, CFAP410, CFAP92, CFH, CHCHD10, CHMP2B, CHRNA3, CITED2, CLCN1, CLCN6, CLEC1A, CLEC7A, CLIP2, CNTNAP1, COL1A1, COL1A2, COL3A1, COL4A1, COL4A2, COL4A4, COL4A5, COL5A1, COL5A2, COLGALT1, CORIN, CORO1A, CPA6, CPS1, CR2, CREBBP, CST3, CSTB, CTDP1, CTLA4, CTSA, CYP11B1, CYP11B2, CYP2A6, CYP2C19, CYP2C9, CYP3A5, DAO, DARS2, DCTN1, DCTN2, DDHD2, DDOST, DEPDC5, DES, DIAPH1, DIXDC1, DNAAF11, DNAH9, DNAJB6, DNAJC13, DNAJC30, DNASE1, DNM1L, DNM2, DNMT3A, DOCK8, DPAGT1, DPH1, DPM2, DPM3, DRD4, DRP2, DST, DYNC1H1, DYNC2LI1, DYRK1B, ECE1, EDNRA, EEF2KMT, EGFR, EIF2B5, EIF4H, ELN, ELP1, EMC1, EMILIN1, ENG, ENPP1, EPAS1, EPHA4, EPHB4, EPOR, ERAP1, ERBB4, ERCC4, ERCC6, ERCC8, ESR1, ETS1, EXOSC3, EXOSC9, F12, F2, F5, FAM111B, FAM13A, FANCD2, FAS, FASTKD2, FBN1, FBN2, FBXO11, FBXO38, FCGR2A, FCGR2B, FCGR3B, FFAR4, FGB, FGF14, FGFR2, FHOD3, FIG4, FKBP6, FKRP, FLNA, FLNC, FLT1, FOXE3, FOXP2, FOXP3, FRRS1L, FSTL1, FTO, FUS, FXN, FZD3, GARS1, GATA3, GATA4, GATA5, GATA6, GBA1, GCH1, GCK, GDAP1, GHRL, GJA5, GJB1, GJC2, GLA, GLDC, GLE1, GLT8D1, GLUD2, GM2A, GNAI2, GNAL, GNAO1, GNAQ, GNAS, GNB1, GNB2, GNB3, GPD2, GRIA3, GRIA4, GRIK2, GRIN2A, GRIN2B, GRN, GTF2I, GTF2IRD1, GTF2IRD2, GUCY1A1, GYS1, HBB, HCFC1, HDC, HERC2, HEXA, HEY2, HFE, HLA-B, HLA-DQB1, HLA-DRB1, HMGA1, HNF1A, HNF1B, HNF4A, HNRNPA1, HNRNPH2, HPD, HRAS, HSD11B2, HSPB1, HTR2A, HTRA1, HTT, IFNGR1, IFT56, IGF2BP2, IGHMBP2, IKBKG, IL10, IL12A, IL17RD, IL23R, IL4, IL6, IL6R, IL6ST, IMPDH2, INF2, INS, INS-IGF2, INSL6, INSR, IRAK1, IRF5, IRS1, IRS2, ITGAM, ITPR3, JAG1, JAK1, JAK2, JAZF1, KAT6B, KCNA5, KCNE1, KCNE2, KCNH2, KCNIP1, KCNJ11, KCNJ2, KCNJ3, KCNJ5, KCNMB1, KCNQ1, KCNT1, KIAA0319L, KIF20A, KIF4A, KIF7, KLKB1, KLRC4, KMT2B, KMT2E, KRAS, KRIT1, LAMA2, LDLR, LEMD3, LEPR, LIG3, LIMK1, LIPA, LIPC, LITAF, LMBRD1, LMNA, LOX, LRPPRC, LRRC37A2, LRRC56, LRRK2, LRSAM1, MAGEL2, MAGT1, MAN2B1, MAP4K4, MAPK8IP1, MAPT, MATR3, MC3R, MC4R, MCM3AP, MECP2, MED12, MED25, MEFV, MEN1, METTL27, MFAP5, MFN2, MKRN3, MKS1, MLLT1, MLXIPL, MMACHC, MMADHC, MMUT, MORC2, MPDZ, MPL, MPZ, MRM2, MT-ATP6, MT-ATP8, MT-CO1, MT-CO2, MT-CO3, MT-CYB, MT-ND1, MT-ND4, MT-ND5, MT-ND6, MTHFR, MTNR1B, MTR, MTTP, MTX2, MYBPC3, MYD88, MYH11, MYH6, MYH7, MYH8, MYH9, MYL2, MYL4, MYLK, MYO5A, MYPN, NAGA, NAGS, NBEA, NCF1, NDE1, NDN, NDRG1, NDUFA8, NDUFB11, NDUFS1, NEFH, NEFL, NEK1, NEUROD1, NEXN, NF1, NID1, NIPA1, NKX2-1, NKX2-5, NKX2-6, NOD2, NOS3, NOTCH1, NOTCH3, NPAP1, NPC1, NPHS2, NPPA, NR0B2, NR1H3, NR3C1, NR4A2, NRXN1, NSD1, NSRP1, NUDC, NUP155, NUS1, OAT, OCA2, OPTN, ORAI1, OTC, OTUD6B, OTUD7A, OTX2, P4HA2, PANK2, PAX4, PCCA, PCCB, PCDH12, PCNT, PCSK1, PDCD1, PDCD10, PDE11A, PDE2A, PDE3A, PDE4D, PDGFRA, PDGFRB, PDX1, PFN1, PGK1, PGM1, PGM3, PIGA, PIGQ, PIK3C2A, PIK3CA, PITPNM3, PITX2, PKD1, PKD2, PKHD1, PKP2, PLD3, PLIN1, PLOD1, PLP1, PMM2, PMP22, PNP, POGZ, POLG, POLGARF, POLR3F, POMC, POMGNT1, PON1, PON2, PON3, PPARG, PPARGC1A, PPOX, PPP1R3A, PRDM5, PRDX1, PREX2, PRKAR1A, PRKCH, PRKG1, PRKN, PRMT7, PRNP, PRORP, PROZ, PRPH, PRX, PSAP, PSEN1, PSMC3, PSTPIP1, PTCH1, PTEN, PTGIS, PTPN1, PTPN11, PTPN22, PTPRQ, PXK, PYY, QARS1, RAB3GAP1, RAB9B, RASA1, RBM20, RBPJ, RBPJL, RCL1, RETN, RFC1, RFC2, RFC3, RFT1, RFX6, RGS5, RHOBTB2, RNF14, RNF213, RNF217, ROBO4, RPL36A-HNRNPH2, RSRC2, RYR1, SARS1, SATB2, SBF2, SCAF4, SCAPER, SCN1A, SCN1B, SCN2A, SCN2B, SCN3B, SCN4A, SCN4B, SCN5A, SCN8A, SCNN1A, SCNN1B, SCNN1G, SCUBE2, SDC3, SDHB, SELP, SETBP1, SETD1B, SETX, SGCD, SGPL1, SH2B3, SH3TC2, SHANK3, SIK1, SIL1, SLC13A5, SLC19A2, SLC25A13, SLC25A24, SLC25A46, SLC2A1, SLC2A10, SLC2A2, SLC2A3, SLC2A4, SLC30A8, SLC35A2, SLC37A4, SLC6A14, SLC6A4, SLC9A6, SLITRK1, SMAD2, SMAD3, SMAD4, SMAD6, SMARCAL1, SMARCC1, SMC1A, SNAP29, SNCA, SNCAIP, SNCB, SNRPN, SNTA1, SOCS1, SOD1, SON, SPAST, SPINK1, SPP1, SPR, SPRED1, SPTLC1, SQSTM1, SRD5A3, SRFBP1, SSR3, SSR4, STAT4, STIM1, STOX1, STX1A, STXBP1, SUOX, SYN3, TAB2, TAF15, TANC2, TANGO2, TARDBP, TBC1D24, TBC1D4, TBK1, TBL2, TBP, TBX20, TBX5, TCF7L2, TET2, TFCP2L1, TFG, TGFB2, TGFB3, TGFBR1, TGFBR2, TH, THAP1, THPO, THSD4, TIMP3, TLL1, TLN1, TLR4, TLR7, TMEM106B, TMEM107, TMEM165, TMEM270, TMEM92, TNF, TNFAIP3, TNFRSF1A, TNFSF4, TNIP1, TNK2, TNNC1, TNNI3, TNNT2, TNXB, TOR1A, TP53, TPM1, TPP2, TREM2, TREX1, TRIM71, TRMT5, TRPV4, TRPV6, TSC1, TSC2, TSEN54, TSHR, TTC21B, TTN, TTR, TUG1, TUNAR, TUSC3, UBAC2, UBE2L3, UBE4A, UBQLN2, UBQLN4, UCP2, UCP3, UNC13A, UQCRFS1, USP48, USP8, VAPB, VCP, VHL, VKORC1, VPS13C, VPS37D, WARS1, WDR37, WDR45, WDR73, WFS1, WNK3, WNT9B, WRN, WWOX, XYLT1, XYLT2, YWHAG, YY1AP1, ZAP70, ZFHX3, ZFYVE16, ZGRF1, ZMPSTE24, ZNF341, ZNF469, ZSCAN25

Column: medi-103-e37482-s002.xlsx-Sheet1-Unnamed_4
Genes (1037): A2M, ABCA1, ABCA4, ABCB1, ABCC1, ABCC3, ABCC6, ABCC8, ABCD1, ABCD2, ABCG1, ABCG2, ABCG8, ABO, ACACA, ACCS, ACD, ACE, ACE2, ACHE, ACKR3, ACOT4, ACOT7, ACP5, ACSM3, ACSS2, ACTA2, ACTB, ACTBL2, ACTG1, ACTG2, ACVRL1, ACYP2, ADAM17, ADAMTS13, ADAMTS3, ADAMTS4, ADAMTS7, ADCYAP1, ADD1, ADIPOQ, ADIPOR2, ADM, ADRA1A, ADRA2A, ADRA2B, ADRA2C, ADRB1, ADRB2, AGBL1, AGER, AGR2, AGT, AGTR1, AGTR2, AGXT2, AHSA1, AHSG, AIM2, AIMP2, AK3, AKAP1, ALB, ALDH1A2, ALDH1L1, ALDH2, ALOX12, ALOX15, ALOX5, ALOX5AP, ANGPT1, ANGPT2, ANGPTL3, ANGPTL4, ANK1, ANKS1B, ANO1, ANPEP, ANXA1, AOC2, APLN, APLNR, APOA1, APOA5, APOB, APOC3, APOD, APOE, APOH, APOL1, APOM, APP, AQP1, AQP4, AQP9, AR, ARC, ARCN1, AREG, ARG1, ARHGEF10, ARHGEF5, ARL6IP6, ARRB2, ARSA, ASIC3, ASIC5, ATF3, ATF4, ATF6, ATG7, ATM, ATXN2, AVP, B2M, BARD1, BCL2, BCL2A1, BCL2L13, BCO2, BDNF, BECN1, BHMT, BIRC5, BNIP3L, BRAP, BRCA1, BRCA2, BRS3, BSG, C10orf143, C11orf96, C1QTNF9, C5, CACNA1A, CACNA1C, CAD, CALM1, CALR, CALU, CAMKK2, CAPN10, CARD8, CARTPT, CASP1, CASP3, CASP7, CASP8, CASZ1, CAT, CAV1, CBS, CCL11, CCL19, CCL2, CCL23, CCL5, CCR2, CCR5, CCS, CD14, CD163, CD28, CD34, CD36, CD40, CD40LG, CD69, CD74, CDC42, CDC5L, CDH13, CDK5, CDK6, CDKN1A, CDKN2A, CDKN2B, CDKN2C, CDKN3, CEACAM1, CELSR1, CELSR2, CEP20, CETP, CFH, CHD3, CHDH, CHI3L1, CHIT1, CHRNA4, CIITA, CILP2, CIRBP, CKLF, CLDN5, CLEC16A, CLEC1B, COASY, COL18A1, COL3A1, COL4A1, COL4A2, COMT, COPS5, COX5A, COX7A2L, COX8A, CPB2, CPOX, CRHR1, CRK, CRLF2, CRMP1, CRP, CRTC1, CRYZ, CSF2, CSF3, CST3, CTLA4, CTNNB1, CX3CL1, CX3CR1, CXCL1, CXCL12, CXCL16, CXCL2, CXCL8, CXCR4, CXCR6, CYBA, CYP11B2, CYP1A1, CYP24A1, CYP2B6, CYP2C19, CYP2C8, CYP2C9, CYP2D6, CYP2E1, CYP2J2, CYP2R1, CYP3A4, CYP3A5, CYP4A11, CYP4F12, CYP4F2, DAB1, DAPK2, DECR1, DEFB1, DEFB104A, DEFB104B, DEFB4A, DEFB4B, DENR, DHX40, DKK1, DLD, DLG2, DLL4, DNER, DNM1L, DOCK7, DPP4, DUOX1, DUOX2, DUSP14, DVL1, EBI3, ECE1, EDIL3, EDN1, EDN2, EDN3, EDNRA, EDNRB, EEF1A1, EFNB2, EGLN1, EGR1, EGR2, EGR4, EHMT1, EIF2AK3, ELK1, ELN, ENG, ENO2, EPAS1, EPHA4, EPHB2, EPHX2, EPO, ERCC4, ERMP1, ESR1, ESR2, ETS1, ETV3, EZH2, F11, F12, F13A1, F2, F2R, F3, F5, F7, F8, F9, FABP4, FADS1, FADS2, FAF1, FAIM2, FASTK, FBLN1, FBN1, FCGR2A, FCGR3A, FCGR3B, FCN1, FFAR4, FGA, FGB, FGF1, FGF13, FGF2, FGFR1, FGFR4, FGG, FHL5, FLAD1, FLG, FMO3, FOLH1, FOS, FOXE3, FOXF2, FOXO3, FOXP3, FUNDC2, G6PD, GABPA, GAL, GALNT2, GAP43, GATA1, GATA3, GCG, GCH1, GCKR, GCLC, GDF15, GEM, GFAP, GGCX, GHRH, GJA1, GJA4, GLA, GLI2, GLP1R, GNAS, GNB3, GNE, GNLY, GORASP1, GOT2, GP6, GPER1, GPI, GPR37, GPR42, GPR65, GPT, GPX1, GPX3, GRAP2, GRIA2, GRIK2, GRIN1, GRIN2A, GRIN2B, GRIN2C, GRINA, GRM1, GRM2, GRN, GSK3B, GSTM1, GSTO1, GSTT1, GTPBP1, HABP2, HADHA, HAMP, HAVCR1, HCRT, HDAC2, HDAC4, HDAC6, HDAC9, HDLBP, HECTD1, HES1, HFE, HGF, HIF1A, HJV, HK2, HLA-B, HLA-C, HLA-DQB1, HLA-DRB1, HLA-G, HMGB1, HMOX1, HNF1A, HOMER1, HOMER2, HP, HPS4, HPSE, HPSE2, HSPA12A, HSPA12B, HSPA1A, HSPA1B, HSPA4, HSPB1, HSPB2, HSPB3, HSPG2, HTR1A, HTR2A, HTRA2, ICAM1, ID2, IFIT3, IFNB1, IFNG, IGF1, IGF1R, IGFBP3, IKBKB, IL10, IL10RA, IL10RB, IL13, IL15, IL16, IL17A, IL17B, IL17RC, IL18, IL18R1, IL18RAP, IL1A, IL1B, IL1RN, IL2, IL20, IL21, IL33, IL33R, IL37, IL4, IL4R, IL5, IL6, IL6R, IL7R, IL9, ILF3, IMPA2, IMPACT, INSRR, IRAK1, IRAK4, IRF4, IRF9, IRS1, ITGA2, ITGA2B, ITGB2, ITGB3, ITM2B, ITSN1, JAK2, JAK3, JUN, JUNB, KALRN, KCNIP4, KCNJ13, KCNK1, KCNK17, KCNK3, KCNQ1, KDM2B, KDR, KIF16B, KIF26B, KIR2DS1, KIR2DS2, KIR3DL1, KIR3DL2, KL, KLF11, KLF2, KLK1, KNG1, KRT18, LAD1, LAMA5, LAMC2, LAMP2, LCN2, LCP1, LDLR, LEP, LEPR, LGALS1, LGALS2, LGALS3, LGALS9, LIF, LIG4, LILRB1, LIMK1, LLGL2, LOX, LOXL1, LPA, LPAR2, LPL, LRCH1, LRG1, LRP1, LRP6, LRRC8A, LTA, LTA4H, LTC4S, MADD, MAFB, MAGEB5, MANF, MAP2K4, MAP3K5, MAP9, MAPK1, MAPK14, MAPK3, MAPK8, MAPK8IP2, MAPT, MARCHF1, MARCHF7, MARCKSL1, MASP1, MASP2, MAT2A, MBL2, MCF2L2, MCU, MDK, MDM2, METTL18, MFAP5, MGLL, MIF, MINDY4, MIP, MLC1, MLKL, MLXIPL, MMAB, MMD, MMP1, MMP10, MMP12, MMP2, MMP26, MMP3, MMP7, MMP8, MMP9, MMRN1, MMUT, MOAP1, MOG, MOK, MPO, MRAS, MRC1, MRS2, MS4A4A, MSC, MSR1, MT-CO1, MT-CO2, MT-CYB, MTAP, MTHFR, MTOR, MTR, MTRR, MUC16, MUL1, MUSK, MVK, MYH11, MYLK, MZB1, NAA25, NAAA, NAALADL2, NAMPT, NANS, NBEAL1, NCS1, NDRG2, NDRG3, NDUFC2, NEFL, NEIL1, NES, NEUROG2, NFE2L2, NFKB1, NGB, NGF, NGFR, NINJ2, NKX2-5, NLN, NLRC4, NLRP3, NMNAT1, NNMT, NOG, NOP53, NOS1, NOS2, NOS3, NOTCH1, NOTCH3, NOX4, NPAS4, NPC1, NPPA, NPPB, NPR3, NPY, NQO1, NR1H3, NR1I2, NR3C1, NR3C2, NR4A1, NR4A3, NRG1, NTF3, NTF4, NTN1, NTN4, NTNG1, NTNG2, NUBP1, OCLN, OGG1, OLR1, OPRK1, OPRM1, ORAI1, OTULIN, P2RX4, P2RX7, P2RY1, P2RY12, P2RY2, PADI4, PAEP, PANX1, PAPPA, PARK7, PARP1, PATJ, PC, PCDH7, PCSK1, PCSK9, PCYT1A, PDE11A, PDE3A, PDE4A, PDE4D, PDE4DIP, PDE5A, PDGFD, PDGFRB, PDIA5, PDXP, PEAR1, PECAM1, PIAS1, PIK3CA, PIK3CB, PIK3CD, PIK3CG, PIK3R1, PIN1, PINK1, PITX2, PKM, PLA2G15, PLA2G1B, PLA2G2A, PLA2G6, PLA2G7, PLAA, PLAT, PLAU, PLG, PLIN1, PLK2, PLP1, PLPP3, PLVAP, PMF1, PMF1-BGLAP, PNN, POLDIP2, PON1, PON2, POR, POTEM, POU2F1, POU2F3, PPARA, PPARD, PPARG, PPBP, PPIA, PPID, PPIF, PPIG, PRDX5, PRH1, PRH2, PRKAR1A, PRKCA, PRKCD, PRKCH, PRKD1, PRKG1, PROC, PROCR, PROK2, PROS1, PRPF8, PRX, PSMA6, PSMB9, PSRC1, PTEN, PTGDR, PTGER2, PTGES, PTGIR, PTGIS, PTGS1, PTGS2, PTHLH, PTMA, PTPRD, PTPRG, PTX3, QRICH2, QTRT1, RAC1, RAPSN, RARRES2, RASIP1, RBM45, RBP4, RCOR1, REEP5, RELA, REM1, REN, RENBP, RETN, RGS7, RIPK1, RIPK3, RMDN1, RMDN2, RMDN3, RNASE3, RNF130, RNF146, RNF19A, RNF213, RNLS, RNPS1, ROCK2, ROPN1, RPS20, RPSA, RTEL1, RTN1, RTN4, RTN4R, RUNX1, RUVBL2, S100A11, S100A9, S100B, SAA1, SAA2, SDC1, SELE, SELENOS, SELL, SELP, SELPLG, SEMA3E, SEMA6A, SERPINA3, SERPINA5, SERPINA9, SERPINB2, SERPINC1, SERPINE1, SERPINE2, SERPINF1, SERPINF2, SERPING1, SERPINI1, SETD2, SGK1, SH2B3, SHC1, SHH, SHMT1, SIGMAR1, SIRT1, SIRT2, SIRT3, SIRT6, SLC12A2, SLC12A3, SLC17A3, SLC17A5, SLC19A1, SLC1A2, SLC20A2, SLC23A2, SLC25A1, SLC26A11, SLC2A10, SLC33A1, SLC44A2, SLC5A2, SLC6A11, SLC6A13, SLC6A4, SLC9A1, SLCO1A2, SLCO1B1, SMAD3, SMARCA4, SMN1, SMN2, SMUG1, SMURF2, SNCA, SNCAIP, SNRNP70, SOCS1, SOD2, SOD3, SON, SORBS1, SORT1, SOX2, SPECC1, SPHK2, SPIDR, SPP1, SPTBN5, SQSTM1, SREBF2, SRF, SRR, SRXN1, SST, SSTR4, STAR, STAT3, STAT4, STAT5A, STAT5B, STC1, STIM1, STIP1, STK26, STK39, SULT1E1, SYBU, SYK, SYT1, TAC1, TAF8, TAOK1, TBC1D9, TBXAS1, TCN2, TEK, TERT, TFDP1, TFPI, TFPI2, TGFA, TGFB1, TGFB2, TGFB3, TGFBR1, TGFBR2, TGM2, THBD, THBS1, TIMD4, TIMP1, TIMP2, TIPE2, TLR2, TLR3, TLR4, TLR5, TLR7, TLR8, TM7SF2, TMEM132A, TNF, TNFAIP3, TNFRSF11A, TNFRSF11B, TNFRSF12A, TNFRSF1A, TNFRSF9, TNFSF10, TNFSF11, TNFSF12, TNFSF12-TNFSF13, TNFSF14, TNFSF4, TNKS, TNNI3, TOMM7, TP53, TP63, TRAF3, TRAF3IP2, TRAF6, TREM2, TREX1, TRH, TRIB1, TRIM9, TRPC6, TRPM2, TRPM6, TRPM7, TRPS1, TRPV1, TRPV4, TSLIG3A, TSLP, TSPAN10, TSPAN15, TSPAN31, TSPAN33, TSPO, TSPYL6, TTC7B, TTR, TUG1, TXN, UBE2L3, UBQLN1, UBR3, UCHL1, UCP2, UGCG, UGT1A1, UGT2B4, ULK1, UMOD, USF1, USP14, UTRN, VASH1, VASP, VCAM1, VDR, VEGFA, VEGFB, VEGFD, VIP, VKORC1, VPS35, VPS51, VSIG4, VSNL1, VTN, VWF, WLS, WNK1, WNK3, WRN, XBP1, XKR6, XPR1, XRCC1, XYLB, ZC3H12A, ZC3HC1, ZEB1, ZFHX3, ZFYVE9, ZGLP1, ZNF208
